Paper: PMC12185323
Gene lists read by software from the paper's tables and supplementary files (Rummagene). Names were converted to human gene symbols, whatever the organism studied; row order is not kept.

Column: 41562_2025_2160_MOESM1_ESM.pdf-34-Unnamed_0
Genes (5): CCL19 FMOD LIPG PPP1R3A RELN
